Paper: PMC6516166
Source: Rummagene, which extracts columns of genes from supplementary tables. Genes are given as human symbols even where the study used another organism, and not in the table's order.

Column: ACEL-18-e12930-s001.doc-1-Mammals
Caption: (2S) was even more efficient at reducing mortality rate (Figure 1b; Supporting Information Figure **S1**)  Click here for additional data file
Genes (13): CDC26, CDH1, CDC16, APC2, ANAPC5, CDC27, CDC23, ANAPC10, ANAPC15, ANAPC13, ANAPC16, ANAPC11, CDC20
